Paper: PMC12097394
Source: Rummagene, which extracts columns of genes from supplementary tables. Genes are given as human symbols even where the study used another organism, and not in the table's order.

Column: bb-2024-11738.nxml-Table_2-DUBs
Genes (15): CYLD, JOSD2, MYSM1, OTUD1, OTUD4, OTUD7B, TNFAIP3, UCHL1, USP10, USP19, USP25, USP28, USP4, USP5, USP7
